Paper: PMC8783025
Source: Rummagene, which extracts columns of genes from supplementary tables. Genes are given as human symbols even where the study used another organism, and not in the table's order.

Column: 41467_2022_28074_MOESM4_ESM.xlsx-Termination_Efficiencies-Spacer
Caption: Supplementary Data 1. b Termination efficiency (Te) for designs in the library (Supplementary Data **2**)  Supplementary Data 2
Genes (5): RPS16, RPS18, RPS19, RPS20, RPS21
